Paper: PMC9618568 (part 24 of 47)
Source: Rummagene, which extracts columns of genes from supplementary tables. Genes are given as human symbols even where the study used another organism, and not in the table's order.

Column: 41467_2022_34255_MOESM15_ESM.xlsx-PT2-gene
Caption: ADPKD samples to profile single-cell chromatin accessibility. snATAC-seq datasets on control kidneys were previously described**12**  Supplementary Data 12
Genes (351): FOXI1, FOSL2, IRF3, PBX2, GBX1, EOMES, TEAD2, ASCL1, UNCX, DLX6, CREB3L1, TBX20, ELF3, HOXA10, ZBTB7A, SREBF2, BSX, EGR3, ETV2, VENTX, KLF4, POU4F2, E2F7, SCRT2, NR3C1, PLAG1, MEOX2, MEIS2, NKX6-2, RELA, JUN, STAT3, ZSCAN4, RAX2, ZNF263, VAX1, GATA6, GLIS1, SIX2, IRF9, FLI1, USF2, POU3F2, ESRRA, POU6F1, SRY, LBX2, SOX4, TFE3, TBX1, ELK4, MEF2A, LMX1B, SP3, NEUROD1, BCL6B, NR2F2, GATA3, HES5, NKX2-3, GLIS3, NR1H4, GCM1, E2F2, PRRX1, E2F1, NRF1, TEAD1, ZNF143, MYBL1, EGR1, ERF, ZBTB7B, GSX2, PAX1, IRF2, HEY2, EVX2, NFATC3, FOXG1, KLF13, TFDP1, ELF4, BARHL2, YY1, PKNOX1, EN1, MNT, VSX2, POU4F3, EMX1, TBX21, RAX, RFX4, TGIF1, MIXL1, OLIG1, TFCP2, CEBPB, SOX13, PKNOX2, MGA, RFX5, SP1, PITX3, ETV6, HINFP, LEF1, RELB, EMX2, GCM2, SOX8, HIC2, FOXP2, FOXO3, CTCF, BATF3, HOXB13, HOXC12, MEIS1, HESX1, FOXF2, SIX1, FIGLA, CEBPD, MLX, FOXK1, MEF2D, NR2F1, RORC, EN2, EHF, MEF2C, TP73, GLIS2, SPI1, SOX21, FOXO4, HOXC11, ALX3, IRF4, SP2, SNAI2, FOXK2, POU2F1, POU3F1, NOTO, TFAP2B, ZIC4, SP8, NFYA, NFIL3, VAX2, MEOX1, FOXC2, EGR2, CDX1, ZNF410, ATF4, LMX1A, INSM1, MYB, PAX5, SOX9, HOXA2, TCF7L2, NFIC, FOS, NFKB1, VDR, NHLH1, JDP2, CREB3, CEBPA, MEF2B, BHLHE22, PPARG, SOX10, ZNF24, HOXC10, VSX1, HSF4, TFAP2C, KLF5, IRF5, POU4F1, HNF1A, ONECUT1, E2F4, IRF7, RFX2, FOXD2, MAFG, NFIX, PAX4, FOXP3, HOXB2, LHX9, FOXO6, NFIA, DUXA, STAT1, BARX1, NFKB2, THAP1, NKX6-1, MSX2, GRHL2, EGR4, CREB1, GSC2, GRHL1, ZBTB18, HSF2, TP63, MITF, FOXC1, TEF, SOX15, HOXD11, TFEB, ONECUT3, E2F8, NR3C2, HOXD13, BHLHE40, SMAD3, MLXIPL, GBX2, POU6F2, POU1F1, ZIC3, NKX3-2, TCF3, TBX2, DMRT3, RARA, USF1, TCF7L1, ZNF740, NR4A1, POU3F3, HOXA13, HLF, PAX7, NKX2-8, JUND, BHLHE41, LHX2, HNF4G, FOSL1, PHOX2A, FOXH1, NFYB, SHOX, NR2C2, BACH2, ISL2, RBPJ, MYF6, ATF7, NFATC2, IRF1, FEV, RUNX1, KLF9, FOXA1, ELF1, GMEB2, ZEB1, HNF4A, NFE2, PBX3, ZNF354C, TFAP2A, FOXB1, HES7, ISX, SPIB, KLF16, SRF, HSF1, ZBTB7C, GSX1, MSX1, PAX3, RXRB, GABPA, SREBF1, ESX1, NEUROG2, MAFF, PDX1, MSC, EBF1, TBX15, ZIC1, SPIC, PBX1, CDX2, GATA5, LBX1, REL, PROP1, ZBTB33, NRL, MZF1, TBX5, TWIST1, E2F6, TEAD4, MAFK, TGIF2, POU5F1, ETS1, HOXC13, TFEC, FOXL1, FOXP1, ERG, POU5F1B, JUNB, GATA2, ELF5, TP53, TEAD3, RFX3, TBX19, LHX6, ELK1, HNF1B, RREB1, IRF8, MNX1, POU2F2, TFAP4, RXRG, ZNF282, NFE2L2, POU3F4, TBXT, DUX4, FOXD1, HOXD12, RUNX3, HOXB3, RUNX2, HOXA5, XBP1, PRDM1, ESR1

Column: 41467_2022_34255_MOESM15_ESM.xlsx-PT3-gene
Caption: ADPKD samples to profile single-cell chromatin accessibility. snATAC-seq datasets on control kidneys were previously described**12**  Supplementary Data 12
Genes (313): RHOXF1, MZF1, INSM1, TEAD4, KLF13, RELB, TP73, MSX2, ELF5, NFE2, RAX, MSX1, CLOCK, SRF, XBP1, EVX2, KLF5, SOX15, MEIS2, NKX2-8, ETS1, GABPA, GATA6, ETV2, TBX4, RUNX2, GRHL2, ESR2, FOXF2, HOXA13, SREBF1, NR4A2, PPARG, TEAD1, KLF14, LMX1A, HEY2, ERG, HOXB13, NEUROD1, TP53, TCF7L1, TFAP2A, MEF2A, BACH2, NFIX, TBX19, KLF9, PKNOX1, TFEC, DUXA, ZSCAN4, TBX2, HSF1, IRF7, ZIC3, E2F1, ZBTB18, BHLHE41, SHOX, RORB, TBR1, EN2, HIF1A, ESR1, RFX3, RORA, ZNF410, SOX21, MEOX1, NR1H4, SIX2, CREB3, ELF4, RBPJ, PBX3, FOXH1, SCRT2, EGR2, MYB, MEIS1, TGIF1, HINFP, NKX3-2, DUX4, TWIST1, BATF3, JUND, KLF16, VAX1, FOXO3, BARHL2, ZNF24, CEBPG, REST, ETV1, GLIS1, NFATC2, CTCFL, ATF7, MEF2B, SNAI2, PITX3, NR3C1, PRDM1, REL, ZNF263, FOS, MAFG, GATA2, ELK1, GBX1, NHLH1, E2F4, GBX2, FOXA1, ESRRB, HNF1A, MYF6, NFYA, HOXC13, GSX1, NFATC3, ETV6, SOX4, MXI1, LHX6, PBX1, GATA5, ZBTB33, ZIC4, TEAD3, USF1, SREBF2, EMX2, FIGLA, HOXD13, ELF3, EGR3, RXRG, CDX1, BARX1, DLX6, E2F6, EGR1, GLIS3, ZBTB7B, NFE2L2, CEBPB, YY1, STAT1, CREB1, MEF2C, RXRB, TEAD2, DBP, RFX5, MAFF, E2F8, TBX20, JUN, MGA, HOXC10, ZNF354C, EN1, FLI1, HOXA2, AR, RARA, ETV3, GSC2, SP8, SOX9, TFDP1, HOXC12, SPIC, TP63, NFIC, ATF4, JUNB, SP1, PAX5, GRHL1, MIXL1, MNT, HMBOX1, SPDEF, PKNOX2, LHX2, HLF, STAT3, MSC, IRF2, EMX1, ETV5, HOXD12, HOXA10, IRF9, PRRX1, ZBTB7A, MAFK, TFE3, PHOX2A, NKX2-3, FOXC2, RFX4, ZBTB7C, SIX1, MITF, SP2, MEF2D, TGIF2, LHX9, NFYB, ALX3, ETV4, JDP2, ZNF740, BCL6B, IRF5, GMEB2, EHF, TBX1, ZIC1, GCM2, TBX15, SPI1, TBX21, MYCN, ELK4, RAX2, GSC, USF2, EOMES, HNF4A, UNCX, FOSL2, TFAP2C, KLF4, SOX10, NKX6-2, TFAP4, NFKB1, ZNF143, TBXT, ISX, RUNX1, NR3C2, RREB1, NR2F1, TBX5, IRF8, SOX13, CEBPD, CEBPA, MEOX2, FEV, SPIB, FOSL1, PBX2, EGR4, EBF1, HNF1B, CREB3L1, PLAG1, ESX1, HOXD11, ELK3, NFIA, ERF, OTX2, GLI2, POU6F2, ELF1, SMAD3, CDX2, NR2C2, HEY1, PROX1, FOXC1, IRF4, TFAP2B, RFX2, E2F2, TEF, GLIS2, FOXB1, SP3, MYC, HNF4G, LBX2, TFEB, NRL, E2F7, NEUROG2, ZNF282, MAX, IRF3, YY2, SP4, BSX, GATA3, ASCL1, CEBPE, NKX6-1, HOXA5, HIC2, RUNX3, MYBL1, PROP1, ISL2, VENTX, IRF1

Column: 41467_2022_34255_MOESM15_ESM.xlsx-PEC_PODO-gene
Caption: ADPKD samples to profile single-cell chromatin accessibility. snATAC-seq datasets on control kidneys were previously described**12**  Supplementary Data 12
Genes (392): MAFK, HOXA13, LMX1B, GRHL2, SMAD3, TFAP2A, NFYA, POU6F2, EBF1, GLI2, RFX5, MTF1, ZIC4, SOX21, RORB, ZIC1, TBX19, HOXD12, SOX4, CEBPD, PAX7, ESR1, TGIF1, ESR2, KLF14, ELK4, GATA2, NR2C2, DUX4, NHLH1, MEF2D, NFIA, SOX13, PPARG, XBP1, LBX1, LEF1, TEF, KLF5, NR2F1, BSX, BHLHE22, RXRG, NFATC3, PROP1, HOXA10, E2F8, SPIC, ONECUT3, HOXB2, HOXD11, FOXP1, ATF4, ZNF282, JDP2, PDX1, GLIS2, DUXA, CEBPE, VSX1, IRF8, MEOX2, ISL2, ZEB1, EMX1, MIXL1, FOXB1, PRDM1, LBX2, HOXB13, VAX2, ESRRB, TP63, MYF6, MEOX1, NFE2L2, MAFF, BHLHE40, HOXB3, MSC, POU3F2, RELB, ERF, FEV, TEAD4, HMBOX1, ZNF263, POU3F4, ONECUT2, HIF1A, MSX1, USF2, EVX2, NFE2, ZBTB7A, NFIX, EN2, PAX5, IRF2, TP53, CEBPB, IRF3, MEIS3, HES5, EMX2, POU2F2, VSX2, E2F2, RARA, KLF16, SP3, BACH2, HOXC12, LMX1A, TEAD2, KLF13, STAT1, NFATC2, POU4F2, HOXA2, ETV2, E2F1, NFIC, KLF9, PAX3, HNF1B, ETV4, FLI1, TCF7L1, MYC, TEAD3, SRY, IRF7, ELK3, LHX2, RFX2, TBX5, POU3F1, HOXC11, HSF1, GCM1, NR3C1, ELF1, CENPB, HLF, ELF4, EGR4, HOXA5, HNF1A, NFIL3, TBX2, ETV3, AR, CTCFL, E2F3, HEY2, CUX2, ELF5, OTX2, HSF2, BATF3, ZNF354C, EHF, SP4, RFX3, RHOXF1, TBX15, SCRT2, RAX, ID4, MEF2C, POU5F1B, EN1, PBX1, INSM1, TFE3, IRF9, SP8, RUNX2, ZNF740, TFDP1, RAX2, HEY1, FOXL1, CREB3L1, MEIS2, HNF4A, GATA5, TFAP2C, PKNOX1, MAX, HESX1, SREBF1, CTCF, SHOX, IRF5, TFEB, DBP, OLIG1, MEF2A, SP1, LHX6, ZNF384, ZNF143, ONECUT1, TFAP4, YY1, TWIST1, RORA, MYB, RUNX3, TBX21, VENTX, NOTO, EGR2, ZBTB7C, MEIS1, TFAP2B, LHX9, MYBL1, FOSL2, PAX1, NEUROD1, HOXD13, FOSL1, GMEB2, NFKB1, SRF, JUNB, NR4A1, SPDEF, TBXT, EVX1, PRRX1, NEUROD2, DMRT3, RORC, ZSCAN4, SPIB, MLX, TFCP2, ERG, PITX3, NKX6-2, ESX1, CEBPG, TBX20, BHLHE23, SNAI2, E2F6, ETS1, GSC, USF1, RBPJ, PBX2, REST, ELK1, GSC2, PROX1, MITF, ASCL1, FOXC1, GBX1, TBX4, POU5F1, BCL6B, TEAD1, CLOCK, VAX1, PLAG1, SOX10, FOXI1, NR1H4, POU2F1, CDX1, ZIC3, HIC2, RXRB, E2F4, SP2, FOXO6, ALX3, ETV1, CREB3, NRL, NFKB2, ETV5, GATA3, SOX9, POU3F3, TBR1, NKX3-2, PHOX2A, GLIS1, SCRT1, JUN, MYCN, NR3C2, YY2, MLXIPL, JUND, SOX15, TBX1, CDX2, TGIF2, UNCX, GSX1, TP73, MNT, NKX2-8, MAFG, FOXG1, TCF4, FOXD1, SOX8, FIGLA, BHLHE41, FOXO4, KLF4, FOXK1, POU1F1, HES7, OTX1, HOXC13, FOXP3, POU4F3, FOXA1, FOXH1, IRF4, GATA6, FOXP2, FOXF2, SIX1, PKNOX2, SIX2, FOXD2, EGR1, CREB1, IRF1, CEBPA, GABPA, ISX, ZBED1, NR4A2, POU4F1, CUX1, RFX4, NKX6-1, PBX3, NEUROG2, PAX4, ELF3, ETV6, GRHL1, TFEC, FOXK2, RREB1, MSX2, TCF3, DLX6, ZBTB18, TCF7L2, NRF1, NR2F2, NKX3-1, ZNF24, MNX1, THAP1, EGR3, NFYB, RUNX1, ATF7, E2F7, FOS, ZBTB7B, FOXC2, GLIS3, FOXO3, GBX2, BARX1, NKX2-3, VDR, GCM2, MGA, SREBF2, ZNF410, GSX2, MXI1, STAT3, SPI1, HOXC10, MEF2B

Column: 41467_2022_34255_MOESM15_ESM.xlsx-TAL-gene
Caption: ADPKD samples to profile single-cell chromatin accessibility. snATAC-seq datasets on control kidneys were previously described**12**  Supplementary Data 12
Genes (357): ZBTB33, ATF7, PAX1, FOXH1, FOXK1, CREB1, ESX1, ELK1, ELF4, KLF16, GATA2, EVX1, MEOX1, RELB, HOXC12, EGR1, EMX2, HINFP, GLI2, SOX10, TBX4, ZSCAN4, MYF6, HES7, E2F6, LEF1, NFIC, BATF3, EOMES, NRL, GBX1, NEUROD2, TFEC, PAX5, CLOCK, GSX2, MSC, BHLHE40, ETV5, ESR1, SPIC, NFIX, NFYA, SRY, NOTO, TP73, SP4, PKNOX2, E2F8, PBX2, NKX2-3, GCM2, GLIS3, PLAG1, JUN, MIXL1, RARA, NR3C1, HSF1, SOX21, TFAP4, UNCX, FOXP3, ERF, XBP1, SOX4, ZBTB18, IRF5, ZNF384, FOXO3, ZNF282, PBX3, CREB3, ZIC1, FOXP1, IRF3, MEIS2, MYB, MEIS1, HIC2, NR3C2, ZNF263, CDX1, NFYB, TBX15, MEF2C, ZBTB7A, ZNF24, INSM1, SIX2, POU3F2, REL, CEBPA, EGR2, POU2F1, ERG, TP63, RUNX3, NKX2-8, SPDEF, IRF8, GSX1, TCF7L1, E2F1, TBX19, LHX6, AR, VAX2, GATA5, SP8, TBX20, GLIS1, MLX, TWIST1, SOX9, SCRT2, ZNF740, FLI1, CUX2, GSC2, MTF1, MAFK, TCF7L2, EHF, TEAD3, SREBF1, ZNF354C, TBXT, YY2, ID4, NR2F2, FOS, SOX15, ONECUT3, SP3, NFKB2, ZNF143, STAT1, FOXB1, CENPB, NRF1, SNAI2, USF1, NHLH1, ETS1, ESRRA, CDX2, FOXO6, POU5F1B, HLF, POU6F2, IRF1, OLIG3, SRF, RFX4, FOXG1, HSF2, SMAD3, ISX, TFE3, ZEB1, MNX1, HESX1, PBX1, ETV6, HMBOX1, GATA3, VSX2, ESR2, POU6F1, MLXIPL, ETV1, RORC, EGR4, NR1H4, TFEB, EVX2, KLF14, TBX1, RAX2, LMX1B, TEAD2, FEV, MZF1, ATF4, ETV4, ELF3, STAT3, POU3F3, ZNF410, SHOX, HOXC13, RORB, ELK4, GCM1, HEY1, BACH2, PAX9, HEY2, HSF4, OTX1, PITX3, TBX21, NFE2, IRF4, ETV3, RORA, LHX9, ELK3, KLF13, KLF9, TGIF1, DMRT3, TBX2, SPIB, LHX2, POU3F1, HOXA10, GSC, BHLHE22, TEAD1, NFATC3, CEBPE, HIF1A, SOX13, JUNB, NFIA, RELA, MXI1, PROX1, REST, ALX3, TFAP2A, NEUROG2, VDR, VSX1, TGIF2, RUNX2, E2F2, CEBPG, TBR1, MEF2B, PPARG, TP53, FOXO4, TEAD4, MEF2A, BHLHE41, FOXP2, MYC, SIX1, SCRT1, SOX8, FOXK2, BCL6B, THAP1, TFCP2, NKX3-2, TCF4, FOXA1, NR2F1, NR4A1, ZIC4, NR2C2, POU3F4, CREB3L1, RAX, ELF5, ISL2, BARHL2, HNF1B, HOXD11, POU1F1, MYCN, RREB1, IRF7, IRF9, RXRG, ZBTB7B, TCF3, LBX2, MAFF, FIGLA, FOXL1, MNT, PDX1, IRF2, PRDM1, HOXC10, ZBTB7C, YY1, FOXC2, LMX1A, SREBF2, SPI1, JDP2, MAFG, RHOXF1, TFAP2C, RFX2, ESRRB, HOXA2, NFKB1, KLF5, ASCL1, DUXA, KLF4, ELF1, RFX5, RXRB, HNF1A, SP1, TFAP2B, NEUROD1, HOXA5, FOXI1, GABPA, FOXD2, GLIS2, USF2, FOSL1, OLIG1, HES5, MITF, TBX5, RUNX1, CEBPB, VAX1, PAX7, GATA6, CEBPD, DUX4, JUND, ETV2, HOXB2, ZIC3, MEIS3, HOXD12, MGA, MAX, PRRX1, NR4A2, EBF1, FOSL2, EGR3, PAX4, PKNOX1, NFE2L2, MEF2D, RFX3, GRHL2, FOXD1, NFATC2, LBX1, FOXC1, SP2, RBPJ

Column: 41467_2022_34255_MOESM15_ESM.xlsx-DCT-gene
Caption: ADPKD samples to profile single-cell chromatin accessibility. snATAC-seq datasets on control kidneys were previously described**12**  Supplementary Data 12
Genes (339): INSM1, POU3F4, RELA, ETV6, HES7, SREBF2, E2F1, REST, TBX4, LHX2, HOXA2, SPIC, MEF2D, AR, BCL6B, RORB, CREB3, OLIG2, GABPA, RXRG, SOX10, HOXC11, ESR2, PDX1, SOX9, NHLH1, TGIF1, SREBF1, ESRRB, TCF7L1, PPARG, BHLHE22, HMBOX1, SP3, RFX3, NFIA, PAX1, GRHL1, HIF1A, GSX1, PKNOX1, GBX1, LHX9, CREB1, ETS1, TCF3, FOXP3, IRF5, MSC, TBX19, NFIX, POU3F2, POU5F1, FOXH1, MXI1, MEOX2, ZIC3, GLI2, FOXD2, NKX6-2, HNF1B, GLIS1, MLX, NFKB1, VAX1, OLIG1, PROX1, POU2F1, FOXA1, JDP2, NFIL3, CEBPD, NEUROD1, CREB3L1, CTCFL, ELF3, SP4, SPIB, MSX2, MYBL1, FIGLA, SHOX, KLF16, GSC2, NKX2-8, TFE3, E2F2, ETV3, RUNX2, SOX13, ESR1, RREB1, RHOXF1, GLIS3, PAX7, HEY1, KLF13, ZIC1, TEAD1, CEBPG, MLXIPL, SOX15, ELK4, MAX, ZNF24, JUNB, TBX20, LHX6, TBX5, NR4A1, NRL, SCRT2, LBX1, SIX2, HOXC10, FOXB1, MEF2A, MYC, NRF1, HOXD11, RORA, TWIST1, LMX1A, ELK1, PBX3, NFKB2, HSF2, MSX1, SMAD3, POU3F1, PAX4, NOTO, GMEB2, LBX2, NR4A2, STAT3, ZBTB33, YY1, NKX6-1, EGR4, EN2, ZNF410, DMRT3, NFE2L2, ZBTB7A, NR2F2, NFYA, FOXC1, RFX2, HES5, ID4, GATA5, RELB, EOMES, TCF7L2, KLF4, FOS, KLF5, CLOCK, EBF1, MTF1, KLF9, GSX2, FOSL1, TFCP2, ZBTB7C, PBX1, TBX15, STAT1, ELF1, RARA, TBX1, TCF4, HEY2, SPI1, VSX2, SCRT1, TBX21, EMX2, RXRB, ZNF740, HLF, MGA, TEAD3, NFE2, RORC, ELF5, NR3C1, DBP, POU2F2, ERG, TBR1, TFEB, DLX6, IRF8, NR3C2, TP53, CTCF, BARX1, EVX2, MNX1, PKNOX2, TBX2, BHLHE41, POU3F3, HOXB3, ETV4, EVX1, RFX5, HINFP, GLIS2, EMX1, XBP1, HOXA10, CDX1, VSX1, CEBPE, ZNF354C, FOXO4, TBXT, GBX2, POU6F1, EGR1, NFIC, TP63, IRF9, LEF1, DUX4, RBPJ, PBX2, IRF4, ZSCAN4, MAFK, ESX1, NFATC3, SP1, FOXL1, RAX2, TFAP4, NKX2-3, NKX3-2, TP73, PHOX2A, ERF, FOXI1, VENTX, FOXP1, SRF, ZEB1, FLI1, MEIS3, ISX, ZNF384, VDR, ELK3, IRF2, USF2, BACH2, BSX, VAX2, JUND, MITF, POU1F1, OLIG3, GCM1, FOXO6, IRF7, NEUROD2, HOXB13, PRRX1, HOXD13, CUX1, MAFF, MEF2B, RUNX3, TFEC, CENPB, MYCN, ZNF282, ZBTB18, PAX9, ELF4, HIC2, EN1, DUXA, ATF4, MEOX1, EHF, NFATC2, SPDEF, CEBPA, ESRRA, TFAP2B, IRF1, BATF3, FOXO3, IRF3, TEAD4, ATF7, TEF, TFAP2A, USF1, GATA3, LMX1B, NEUROG2, TFAP2C, CUX2, HOXB2, SP8, JUN, BHLHE40, FOSL2, ETV1, NR2F1, RAX, ETV5, TEAD2, POU5F1B, THAP1, MAFG, REL, HESX1, NR2C2, CEBPB, ZIC4, FOXC2, ZNF143, FEV, ALX3, ETV2, UNCX, PLAG1, MIXL1, SNAI2, TGIF2, PAX5, HOXA13, MNT, ASCL1

Column: 41467_2022_34255_MOESM15_ESM.xlsx-CNT_PC-gene
Caption: ADPKD samples to profile single-cell chromatin accessibility. snATAC-seq datasets on control kidneys were previously described**12**  Supplementary Data 12
Genes (334): ZBTB7B, HEY2, NHLH1, E2F6, ESRRA, CREB3, NFKB2, NEUROD1, JDP2, JUN, TFAP2A, GCM1, NRF1, AR, RFX2, HOXC13, BARHL2, TBX15, ZNF263, PBX3, RELB, NR3C1, SIX1, FOXA1, MAX, HOXC11, GLI2, ZBTB18, MSC, ZNF740, TEAD3, NKX2-3, SMAD3, FOXO6, MZF1, ETV4, HESX1, SPIC, DUXA, XBP1, TFE3, GRHL1, ZNF384, IRF8, PKNOX1, FOXH1, CEBPA, SOX4, FOXK1, OLIG1, KLF13, SPDEF, ATF4, SOX10, MEIS1, INSM1, FOXC2, SOX21, YY1, MYCN, KLF14, EVX1, ELF3, MEIS3, GSC, ZEB1, CEBPB, GATA3, NR4A2, CDX2, RUNX1, POU2F1, TCF7L2, GATA6, GCM2, FOXF2, ELF1, HES5, VENTX, VAX2, TWIST1, RELA, CREB3L1, TEAD2, E2F3, HIF1A, TGIF2, MLX, POU3F2, ZNF354C, ETV5, NKX6-1, OLIG3, ELK4, TFAP2C, ETV2, ESX1, MYB, GLIS2, CEBPD, GATA2, NKX3-2, PRDM1, ZBED1, E2F7, CENPB, SREBF2, NKX2-8, E2F8, NFIX, RHOXF1, MXI1, PBX1, POU3F4, SNAI2, MNX1, KLF16, NFYA, RUNX2, SRY, HSF2, NRL, ZBTB7A, POU4F3, EGR4, FOSL1, NFATC3, SP4, CREB1, ZNF24, RXRB, GBX1, MEIS2, FOXL1, EGR2, ZBTB7C, SOX8, TFEC, NEUROD2, FOXP2, FOXO4, NFYB, TBX2, DUX4, PPARG, NFATC2, SRF, TP63, SOX13, POU4F1, TEAD4, SPIB, GLIS3, HNF1B, RARA, FOXB1, GSC2, ELF4, NR3C2, RXRG, FOXC1, RFX3, HEY1, MEF2A, HOXD11, TBXT, IRF1, KLF9, ESR1, TGIF1, PLAG1, USF1, PAX5, RORA, ZNF410, POU5F1B, SCRT1, HES7, KLF4, HIC2, HSF4, TCF4, NFIC, TBX20, IRF3, POU4F2, NR2F2, EGR1, USF2, ERG, KLF5, ESR2, ZIC4, NFKB1, RORB, ZIC3, ASCL1, TBX5, ERF, ETS1, FOXD1, HMBOX1, ZNF143, CDX1, REST, LEF1, BHLHE22, DMRT3, HINFP, FOXP1, FOXD2, TFCP2, OTX2, EMX1, SP3, HLF, JUND, SP8, HSF1, STAT1, ELK3, FOXP3, TP53, MLXIPL, NR2C2, PROX1, FOXO3, DBP, ETV1, BARX1, ZNF282, PBX2, ID4, NEUROG2, RAX, ELF5, GLIS1, TBR1, MGA, NR2F1, LMX1A, ATF7, JUNB, RFX5, MITF, EOMES, TCF7L1, ELK1, BCL6B, IRF9, GATA5, EHF, STAT3, TBX4, FOS, ZSCAN4, PKNOX2, LMX1B, TCF3, TBX1, MEF2C, PITX3, SCRT2, HOXD12, SOX9, RBPJ, MYF6, ZBTB33, ESRRB, IRF2, VDR, TFAP4, MAFG, THAP1, PAX9, NFE2L2, SPI1, FOXK2, NKX6-2, TBX19, EGR3, ETV6, MAFF, FOSL2, SP2, SOX15, MYBL1, MAFK, TBX21, FIGLA, TFAP2B, POU5F1, IRF7, TFEB, CEBPG, RFX4, ISL2, NFE2, REL, RREB1, CLOCK, MNT, EBF1, MYC, FOXI1, PAX1, BATF3, SIX2, IRF5, FLI1, SREBF1, FOXG1, NFIA, NR1H4, BACH2, MTF1, TP73, POU1F1, HOXB2, GABPA, SP1, IRF4, CEBPE, RUNX3, TEAD1, POU6F2, POU2F2, FEV, RORC, E2F1, HOXC10, EVX2, ZIC1, ETV3

Column: 41467_2022_34255_MOESM15_ESM.xlsx-IC-gene
Caption: ADPKD samples to profile single-cell chromatin accessibility. snATAC-seq datasets on control kidneys were previously described**12**  Supplementary Data 12
Genes (293): FOXC2, ELF3, HEY1, SREBF2, GCM1, FOXC1, CTCF, ATF4, MLX, YY2, ELK4, ZBTB33, GSC2, GATA3, ISL2, MEIS3, SNAI2, HOXC12, STAT3, ETV4, NKX2-8, IRF2, RARA, LMX1B, E2F1, RXRB, ZNF263, ZNF24, CREB1, E2F7, TGIF2, TGIF1, SRF, FOXO4, ZBTB7A, ELK3, MYCN, CEBPB, MYB, TFAP2C, FOXD1, TCF4, GSC, PBX2, TFAP2A, FOXG1, LEF1, NKX3-1, MAFK, TFAP4, GLIS2, RFX4, ETS1, GSX2, TBX15, SP2, MNX1, GLI2, USF1, NFYB, BATF3, ZIC4, MXI1, FOSL1, GRHL1, ETV2, PPARG, IRF5, MEOX2, INSM1, PITX3, CTCFL, ELF5, MZF1, JUN, REST, BACH2, TBX5, PROX1, FOXP1, USF2, TWIST1, PLAG1, ZNF740, MEF2C, NFIC, FOXP3, SOX9, RUNX1, MEIS2, ZSCAN4, RORA, DUX4, EGR4, GATA2, POU1F1, RFX5, PAX9, RELB, PDX1, ELK1, HIC2, JDP2, CLOCK, SPIB, MIXL1, NEUROD1, FOXO6, SOX10, ZIC3, MITF, ESRRA, ZNF354C, RREB1, DUXA, PRDM1, STAT1, HOXB3, BHLHE23, EGR3, CEBPE, TP63, GMEB2, POU6F1, NR2F1, NR1H4, FOS, MSC, MAFF, IRF8, TBX20, TBX19, FOXK2, HOXB2, FOXP2, NFKB1, TEAD1, KLF5, SP8, TFAP2B, FOXI1, TBX1, FOXB1, ZNF143, EBF1, BHLHE40, NFYA, RHOXF1, NEUROG2, FOSL2, ETV1, ZBTB18, GCM2, TP53, MNT, PBX1, TFEB, HOXD12, E2F8, FOXK1, TBR1, EHF, JUND, PAX3, NRF1, NFKB2, ZNF282, SOX13, NR4A1, ERF, NRL, GABPA, PBX3, REL, CREB3, PAX5, SPDEF, HMBOX1, NR4A2, HES7, MGA, TFDP1, SREBF1, VAX1, KLF14, EMX2, ESR2, NFE2L2, NR3C1, ESR1, CEBPA, KLF13, ATF7, GLIS1, FOXD2, ID4, SP4, FLI1, CREB3L1, VSX1, ETV3, RUNX3, RUNX2, TEAD3, TBX4, YY1, TBX2, CEBPD, RBPJ, ESRRB, IRF4, NFIX, RXRG, MLXIPL, PAX4, THAP1, JUNB, SRY, LHX6, TEAD4, HSF1, HEY2, ETV5, XBP1, TBX21, TEAD2, HOXC11, FIGLA, FEV, VDR, PKNOX1, NKX2-3, IRF3, KLF9, PAX1, TCF3, RFX2, ZIC1, VSX2, TP73, TFE3, NR2C2, KLF16, MAFG, FOXA1, TCF7L2, ZNF410, E2F6, FOXF2, TBXT, EOMES, ZEB1, BCL6B, HIF1A, ETV6, NHLH1, NFE2, EGR1, MYC, FOXO3, MEOX1, KLF4, PKNOX2, BHLHE41, SP1, SMAD3, FOXL1, ELF1, NKX6-2, GLIS3, NR2F2, TFEC, NFIA, RFX3, CEBPG, LMX1A, IRF1, SPI1, SIX2, HES5, ELF4, MEF2A, SP3, IRF9, ASCL1, SPIC, RELA, SCRT2, NR3C2, HINFP, ERG, MAX, HLF

Column: 41467_2022_34255_MOESM15_ESM.xlsx-ENDO-gene
Caption: ADPKD samples to profile single-cell chromatin accessibility. snATAC-seq datasets on control kidneys were previously described**12**  Supplementary Data 12
Genes (361): ZNF24, GATA3, NEUROG2, EBF1, NHLH1, ZIC1, MLX, TBX4, SCRT1, NEUROD1, TBX1, SCRT2, HOXC13, SPIC, RORA, ESRRA, TBX21, GLIS1, PAX7, PKNOX1, EOMES, DMRT3, HOXA5, CDX2, MZF1, DLX6, TP73, NR2C2, E2F7, HEY2, ESRRB, CTCF, POU3F1, MEOX2, FOXC1, TEAD3, CUX1, RORC, VAX1, SOX13, TFAP2B, STAT1, MAFK, PRDM1, NKX2-3, OTX2, NFIA, ETV6, MAFF, TCF7L1, RHOXF1, RFX4, GRHL1, ZIC3, HES5, EN2, CENPB, VENTX, USF2, CEBPG, MITF, OLIG1, TP53, SP8, SHOX, UNCX, HSF1, ETV3, ESR1, MAFG, SPI1, TEF, MXI1, TBX5, TFEC, POU6F2, POU2F2, VDR, E2F1, FOXA1, MEIS3, HMBOX1, RARA, HSF4, ISL2, MEF2C, HOXC12, FOXH1, DBP, BARHL2, THAP1, GCM2, NFATC2, TGIF2, ESX1, IRF8, HOXD13, HNF4A, EGR1, FOXO3, BHLHE22, ATF7, GSC2, VSX1, TFEB, TP63, ASCL1, SPIB, ZBTB7B, MYF6, NR1H4, SOX4, RELB, FOSL1, HOXB2, BCL6B, RXRB, IRF9, RFX5, PROX1, XBP1, KLF16, BHLHE40, HOXB3, ZSCAN4, ALX3, HOXA10, POU4F3, FOXL1, VAX2, ZNF143, ZNF740, NOTO, GATA5, ATF4, FOS, SRF, MIXL1, PHOX2A, NFIC, MEOX1, TBX19, KLF14, LEF1, GLIS3, MAX, SIX2, CREB3L1, MYBL1, TFE3, FEV, TEAD2, FOXB1, HNF4G, MNT, LMX1A, HOXD12, GSC, SP1, TBX15, POU3F3, LBX1, HIF1A, FIGLA, TBX2, HSF2, EVX1, BSX, PRRX1, E2F8, LMX1B, RUNX3, HLF, ETV5, ZNF410, RELA, ETS1, KLF4, HESX1, RFX2, GBX2, CREB1, NKX2-8, JDP2, RAX2, PKNOX2, MSC, NFYA, ELK3, MYBL2, BATF3, CEBPE, ELK4, ZBTB7A, ETV1, LHX9, PPARG, LHX6, TEAD1, DUX4, RFX3, EHF, MYB, YY1, NFATC3, EMX1, GABPA, REL, JUND, CEBPB, POU5F1, LHX2, TFAP4, ZIC4, NFE2L2, SOX21, PROP1, GRHL2, POU4F2, SREBF1, HOXA2, TCF4, PBX1, REST, TBX20, STAT3, ELF4, ELF3, NR2F2, AR, TFAP2A, CTCFL, PITX3, ZNF354C, EGR2, NKX6-1, DUXA, ELF1, POU3F2, SNAI2, PAX9, HOXB13, MSX2, TFAP2C, SMAD3, NFYB, ERG, ERF, MEF2A, VSX2, SREBF2, PAX1, CEBPD, POU5F1B, RBPJ, TFCP2, ZBTB7C, CDX1, NR3C2, RAX, EGR3, POU2F1, NFKB2, NR3C1, EN1, EGR4, IRF4, GATA6, MEF2B, POU3F4, GLIS2, NRL, CEBPA, NKX3-2, MEIS2, RREB1, JUNB, HIC2, GCM1, GLI2, POU1F1, TCF3, CLOCK, MEIS1, IRF5, INSM1, ELF5, KLF13, BARX1, ZNF282, MYC, TBR1, SP3, MNX1, ID4, MTF1, GATA2, PAX3, FOSL2, PBX3, ELK1, ZEB1, LBX2, MGA, TWIST1, HINFP, YY2, PLAG1, SIX1, BACH2, BHLHE23, ZBTB18, RUNX1, HOXD11, RXRG, ONECUT2, NFIX, ZNF384, TGIF1, JUN, PAX5, FLI1, NKX6-2, E2F6, MLXIPL, HOXA13, NR2F1, MSX1, NR4A2, MYCN, EMX2, SP4, GSX1, RORB, HES7, IRF1, FOXI1, NFKB1, SOX10, TEAD4, NEUROD2, HOXC10, PBX2, KLF9, NR4A1, NFE2, USF1, CREB3, TCF7L2, IRF3, ESR2, ISX, TBXT, SOX8, EVX2, BHLHE41, MEF2D, ETV4, HEY1, GSX2, RUNX2

Column: 41467_2022_34255_MOESM15_ESM.xlsx-FIB-gene
Caption: ADPKD samples to profile single-cell chromatin accessibility. snATAC-seq datasets on control kidneys were previously described**12**  Supplementary Data 12
Genes (361): PKNOX2, FOXB1, HSF1, RELB, INSM1, SIX1, DLX6, FOXH1, NFATC3, HES7, HEY1, MLXIPL, NR3C2, GATA5, PBX1, ZNF24, PAX5, GCM2, SREBF2, GATA2, EMX1, TEAD2, PAX1, PKNOX1, CEBPD, USF2, CENPB, RELA, ZNF282, ZNF354C, GBX1, PRRX1, GBX2, NFYA, ELF5, HLF, RXRG, CEBPA, RORB, CDX2, REL, STAT3, EN1, CEBPG, ESRRA, ALX3, EHF, EGR2, HOXA13, CEBPE, FIGLA, POU3F3, ESR1, TBX20, IRF3, MEF2A, RFX2, E2F3, KLF9, TCF7L2, BATF3, ETV3, RAX2, IRF4, POU3F1, KLF5, FEV, PLAG1, HOXC11, HES5, EN2, MAFF, CLOCK, SCRT1, MYBL1, NR2F1, MSX1, RAX, SRF, E2F1, TFAP2C, NFATC2, BACH2, NEUROD1, RFX3, ETV2, AR, ETV5, ESRRB, VENTX, TFAP2A, SMAD3, ZEB1, ZIC3, NRL, ESX1, ZSCAN4, ELF3, MYB, IRF8, TEAD4, HOXC13, BHLHE22, ERF, HOXC10, ETV4, FOXC1, ELK4, REST, HIC2, PAX9, NR4A2, ZNF143, ETS1, CREB3, YY2, PRDM1, NKX2-8, NKX2-3, TP53, HOXA2, PBX3, RUNX2, RBPJ, SP2, NFIC, JUN, RREB1, TBX1, PHOX2A, RHOXF1, HOXB13, SP8, POU3F2, MITF, E2F2, MAFK, KLF16, OTX2, CTCFL, TBX5, POU4F2, CDX1, RFX5, E2F8, TBR1, DMRT3, NFIA, IRF1, FOS, ZIC4, RORC, SOX8, GCM1, ZBTB7C, ISX, TBXT, LBX2, DUXA, ETV6, SOX4, MNT, NFE2, HOXB3, MEOX2, SOX21, POU5F1, SREBF1, HEY2, TCF7L1, EBF1, GSX1, LHX2, ID4, STAT1, NKX6-2, HMBOX1, PROX1, BHLHE41, ZBTB7A, BARHL2, TEAD3, NR4A1, TBX21, HINFP, GRHL2, ATF7, HSF4, POU1F1, SOX10, NFKB1, GRHL1, HOXD13, TFEB, FOXK2, ZNF740, ISL2, SPDEF, E2F7, IRF9, GATA6, NFKB2, SNAI2, MSX2, GSC2, POU2F1, POU6F2, NKX6-1, MEIS2, JUND, NR3C1, LHX9, SOX9, SHOX, MNX1, GLIS2, TEAD1, EVX1, RARA, FOSL2, EMX2, TFEC, NEUROD2, SPI1, GSX2, SP4, ETV1, FOXA1, PBX2, EOMES, CEBPB, SRY, TP73, DUX4, NKX3-2, THAP1, BCL6B, FLI1, ZNF384, ERG, TGIF2, TFCP2, FOXI1, MEIS3, TBX4, TCF4, HNF1B, FOXK1, ASCL1, NFIX, POU2F2, IRF5, TCF3, EGR3, SOX15, ONECUT3, TBX19, RUNX1, TFE3, ELK1, NOTO, TBX15, ZBTB7B, SIX2, RFX4, ZBTB18, NFE2L2, NR2F2, PPARG, KLF14, TWIST1, XBP1, ATF4, GLIS1, RXRB, SPIB, TFAP4, MYCN, HOXB2, RUNX3, IRF2, IRF7, POU4F3, MAX, CREB3L1, MXI1, EGR4, PITX3, BSX, GATA3, NEUROG2, HSF2, TFAP2B, E2F6, ZIC1, TFDP1, FOXP2, FOXC2, MTF1, VAX2, BARX1, MAFG, FOXP1, RORA, GLI2, MLX, CREB1, GABPA, TBX2, ESR2, SCRT2, KLF13, BHLHE23, HNF4G, JDP2, HOXA5, SPIC, ELK3, ELF1, MYC, HIF1A, ZNF410, ELF4, JUNB, SP3, GLIS3, SOX13, USF1, NKX3-1, LEF1, FOXO3, EGR1, MEIS1, HOXA10, PROP1, E2F4, FOSL1, VDR, KLF4, HOXD11, POU5F1B, MYBL2, ZNF263, SP1, NR1H4, CTCF, YY1, MGA, MYF6, MZF1, HNF4A, HOXD12, EVX2, NR2C2, TGIF1, NHLH1, GSC, BHLHE40, OLIG1, MSC, TP63

Column: 41467_2022_34255_MOESM15_ESM.xlsx-LEUK-gene
Caption: ADPKD samples to profile single-cell chromatin accessibility. snATAC-seq datasets on control kidneys were previously described**12**  Supplementary Data 12
Genes (338): TEAD3, NR2F1, ATF7, CREB1, NFIX, ISX, ZBTB7A, VAX1, SP1, CEBPD, SP3, LHX9, MIXL1, TBX21, NKX2-8, RBPJ, GATA3, HES7, TCF7L1, JUNB, HOXC13, FEV, MAFK, FOXO4, ZEB1, CEBPB, KLF4, HOXA5, RFX2, PKNOX2, E2F4, NR2F2, LHX6, EOMES, SCRT2, MEF2C, HNF1B, PAX7, ETV6, HNF4A, RUNX3, RXRG, MEOX2, GBX1, CEBPG, YY2, MLX, RFX5, GCM1, POU4F1, NKX2-3, NFE2L2, TP63, HES5, FOS, CEBPA, PBX2, HINFP, VSX1, MEF2D, SPIC, RELA, E2F8, EBF1, MEIS1, ZNF740, RORB, HSF1, MYC, POU4F3, GLIS1, CDX1, ELF3, LMX1A, BHLHE40, RORC, TEAD2, ZNF384, ALX3, OLIG2, POU3F3, FOXK2, PRRX1, MSC, MEF2A, NFIA, NFIC, ZNF282, FOXK1, HOXB2, NOTO, FOXD2, RARA, GATA2, HIC2, LMX1B, SP4, PBX3, GMEB2, PAX4, LEF1, MEF2B, NKX6-2, HOXC11, FOXC1, KLF16, ONECUT1, SCRT1, VENTX, OTX2, PHOX2A, ELK3, NRL, THAP1, LBX1, CREB3, MNX1, ZBTB33, IRF8, ESR2, GSX2, NR4A1, EN1, VSX2, IRF3, USF2, DMRT3, TBR1, DBP, EGR4, JUN, EGR3, RORA, FOXG1, HNF4G, OLIG1, GCM2, MEIS3, MZF1, CREB3L1, TCF3, HIF1A, TEAD4, HSF4, EGR2, ELF1, CUX2, MLXIPL, FOSL2, UNCX, AR, EMX1, DUXA, SPIB, POU1F1, MAX, RAX, NKX6-1, YY1, PAX5, TBX4, PKNOX1, KLF13, EVX1, RUNX1, ZBTB7C, E2F6, MTF1, FLI1, STAT3, ETV4, NEUROD2, JUND, PDX1, CUX1, TFAP4, TFE3, BATF3, VAX2, EVX2, TFEB, NR4A2, KLF9, PRDM1, TFDP1, MYBL1, MYCN, NR1H4, FOXO3, FOSL1, USF1, BARHL2, MYBL2, NFYB, MAFF, ERF, FOXO6, TFAP2C, RELB, TBX5, EHF, RAX2, TBX2, NR3C2, NFIL3, IRF1, POU3F4, NRF1, SPDEF, RHOXF1, ETV5, MEOX1, SOX8, FOXP1, GRHL1, STAT1, SP2, FIGLA, NFATC3, FOXP3, ELF4, PAX9, POU2F1, POU5F1B, HSF2, ELF5, TFEC, IRF2, EGR1, SHOX, PLAG1, POU6F2, TFCP2, ELK1, NR2C2, MAFG, RREB1, LHX2, TBX19, ESX1, BHLHE22, BHLHE41, BACH2, RXRB, IRF7, DUX4, GSX1, PBX1, ESRRA, MITF, ESR1, GLIS2, MYF6, ETV2, ZNF24, REST, NR3C1, NHLH1, BARX1, REL, E2F3, NKX3-1, FOXI1, HEY2, IRF5, FOXP2, ZSCAN4, SP8, NFKB2, JDP2, EMX2, SRF, KLF14, NFYA, FOXL1, POU4F2, KLF5, GRHL2, SNAI2, TEF, E2F1, CTCF, ERG, HOXA2, XBP1, CEBPE, ZNF143, TEAD1, GSC2, HLF, BCL6B, TBX20, ETS1, HOXB3, PPARG, ATF4, ESRRB, FOXD1, ID4, INSM1, PAX1, TCF4, TBX1, OLIG3, GSC, PROX1, SRY, POU3F2, GLI2, POU6F1, NFKB1, ETV1, HESX1, FOXA1, PITX3, ETV3, MXI1, PAX3, IRF4, CTCFL, NFE2, E2F7, RUNX2, GABPA, TFAP2B, NFATC2, ZNF410, HNF1A, ELK4, SPI1, BHLHE23, LBX2, GBX2, IRF9, ZNF263, TP53, RFX4, POU3F1
